Paper: PMC5074591
Source: Rummagene, which extracts columns of genes from supplementary tables. Genes are given as human symbols even where the study used another organism, and not in the table's order.

Column: pgen.1006379.s008.xlsx-Insulin_resistance-Unnamed_1
Caption: [18] with proxies in strong linkage disequilibrium (r2 >0.8) in lieu of unavailable SNPs (**S2 Table**)  Genetic score SNPs and availability in the discovery cohorts.(XLSX)  Click here for additional data file
Genes (9): ARL15, FAM13A, GRB14, IRS1, LYPLAL1, PDGFC, PEPD, PPARG, RSPO3

Column: pgen.1006379.s008.xlsx-Impaired_insulin_secretion-Unnamed_1
Genes (19): ARAP1, CDC123, CDKAL1, CRY2, DGKB, FADS1, G6PC2, GCK, GIPR, HHEX, HNF1A, KCNJ11, KCNQ1, MTNR1B, NR4A3, SLC30A8, TCF7L2, TFB1M, VPS13C
